Paper: PMC11865308
Gene lists read by software from the paper's tables and supplementary files (Rummagene). Names were converted to human gene symbols, whatever the organism studied; row order is not kept.

Column: 41467_2025_56879_MOESM8_ESM.xlsx-Figure_7C-Unnamed_1
Genes (5): BAX BCL2 CDKN1A FAS MAPK8
